Source: Rummagene, which extracts columns of genes from supplementary tables. Genes are given as human symbols even where the study used another organism, and not in the table's order.

Genes (5): CLIP4, DDX50, HSPG2, INF2, TMEM109
Column: v1.xml-Table_2-Gene_Symbol; mmc1.docx-3-Gene_Annotation

Genes (29): AHR, ARL6IP5, BCL6, CDCP2, CHCHD4, CHD2, CSRNP1, CYB5D1, DNMT3A, GDPD3, GGACT, IFITM1, IRF5, JAZF1, LDB2, LRRC8D, MAN1C1, NOD2, NPHS2, PELI1, PHRF1, RPEL1, RPRD2, SLC1A5, SOCS3, SUCLG2, ZBTB7B, ZNF451, ZSCAN29
Column: mmc1.docx-2-Gene

Genes (1994): A2M, AARSD1, ABCA3, ABCB10, ABCF1, ABHD1, ABHD16A, ABR, ABT1, ABTB2, ACADVL, ACAP1, ACHE, ACKR3, ACLY, ACP6, ACRBP, ACTA1, ACTB, ACTG1, ACTN1, ADAMTS2, ADAMTS4, ADAP1, ADARB2, ADCK5, ADCY9, ADD1, ADGRF3, ADIPOR2, ADM2, ADM5, ADSS1, AFG1L, AFMID, AGAP1, AGBL5, AGER, AGFG2, AGPAT1, AGT, AHCTF1, AICDA, AIF1, AIMP2, AK1, AK9, AKR7A2, AKR7A3, AKT1, AKT1S1, ALDH1A2, ALDH4A1, ALG1, ALG12, ALKBH4, ALOX12, ALOX15B, ALYREF, AMD1, AMDHD2, AMN, AMPH, AMZ1, ANAPC11, ANAPC4, ANKHD1, ANKHD1-EIF4EBP3, ANKRD24, ANKRD35, ANKRD9, ANKS1A, ANKS3, ANLN, ANO2, ANO9, ANTKMT, ANXA2, AOAH, AOC2, AOC3, AP1S1, AP2A1, AP2A2, AP3D1, AP5Z1, APBA3, APBB3, APH1B, APIP, APLP2, APOM, ARAP3, ARC, ARCN1, ARHGAP26, ARHGAP30, ARHGAP32, ARHGAP39, ARHGDIA, ARHGEF10, ARHGEF10L, ARL10, ARL16, ARL4D, ARMC10, ARMC2, ARRB2, ARRDC4, ARRDC5, ARSA, ARV1, ASAH1, ASB1, ASB6, ASCL2, ASGR1, ASGR2, ASPNAT, ASPSCR1, ASXL2, ATAT1, ATF5, ATF6, ATF6B, ATN1, ATP13A2, ATP1B2, ATP5ME, ATP5MG, ATP5MJ, ATP6V0A1, ATP6V0C, ATP6V1G2, ATP8A2, ATRAID, AURKB, AXIN1, B3GALT4, B4GALNT3, B4GALNT4, B4GALT3, B4GALT7, BABAM2, BACC1, BACE1, BAG5, BAG6, BAIAP2, BAIAP3, BAK1, BBLN, BBS10, BCL2L12, BCL9, BCL9L, BECN1, BET1L, BICDL2, BIRC5, BLTP3A, BORCS6, BRAT1, BRCA1, BRD1, BRD2, BRF1, BRICD5, BRSK2, BTBD6, BTN1A1, BTN2A1, BTN2A2, BTN3A1, BTN3A2, BTN3A3, BUD13, C12orf57, C16orf96, C17orf100, C17orf107, C17orf113, C19orf84, C1QBP, C1R, C1RL, C1S, C1orf198, C1orf226, C2, C2CD2L, C3AR1, C4A, C4B, C6orf136, C6orf47, C8orf33, C8orf82, C9orf78, CA12, CABYR, CACNA1H, CACNA2D4, CACNB1, CACTIN, CAD, CADM1, CAMK2N1, CAMTA2, CANT1, CAPN15, CAPN9, CAPRIN1, CAPS, CAPS2, CAPZB, CARD11, CASC3, CASKIN1, CAT, CAVIN1, CBX2, CBX4, CBX8, CCDC121, CCDC137, CCDC149, CCDC154, CCDC40, CCDC50, CCDC57, CCDC77, CCDC78, CCHCR1, CCNF, CCPG1, CCR10, CCR7, CCSAP, CCZ1, CD14, CD151, CD160, CD163, CD163L1, CD164, CD244, CD27, CD33, CD3D, CD3E, CD3G, CD4, CD44, CD48, CD59, CD68, CD7, CD84, CD9, CDA, CDC40, CDC42BPB, CDC6, CDCA3, CDCA4, CDH2, CDHR2, CDHR5, CDIP1, CDK12, CDK13, CDK19, CDK9, CELF5, CEMP1, CENATAC, CEND1, CENPA, CENPX, CEP131, CEP164, CEP170B, CEP295NL, CEP57L1, CERCAM, CFB, CGREF1, CHAF1A, CHD1L, CHD3, CHD4, CHID1, CHKB, CHLSN, CHMP6, CHRNB1, CHRNE, CHST12, CHTF18, CIAO2A, CIAO3, CIMAP1B, CINP, CIZ1, CKB, CLBA1, CLCN7, CLDN15, CLDN7, CLDN9, CLDND2, CLEC10A, CLEC11A, CLEC4A, CLEC4C, CLEC4D, CLEC4E, CLEC6A, CLIC1, CLIP4, CLK4, CLN8, CLSTN3, CLTB, CNDP2, CNOT7, CNP, CNST, CNTNAP1, CNTROB, COA3, COA8, COASY, COG2, COL11A2, COL23A1, COL26A1, COL6A3, COMMD5, COMMD9, COPS7A, COPS8, COQ4, CORO7, CORO7-PAM16, COX16, COX19, CPAP, CPLX1, CPSF1, CPT1B, CPT1C, CRACR2A, CRACR2B, CRAMP1, CRAT, CREB3L3, CREBBP, CRELD2, CRIP1, CRIP2, CRK, CROCC, CSGALNACT1, CSNK1D, CSNK1G1, CSNK2B, CTBP1, CTC1, CTDNEP1, CTSD, CTU1, CUTA, CUX1, CXCL16, CXCR5, CXXC5, CYB5A, CYB5D1, CYBC1, CYC1, CYP21A2, CYSTM1, CYTH1, CYTH3, DAPK2, DAPK3, DAXX, DBN1, DCAF5, DCP1B, DCXR, DDAH2, DDO, DDOST, DDR1, DDR2, DDX39B, DDX41, DDX6, DEAF1, DECR2, DEDD, DELE1, DENND6B, DERL2, DGAT1, DGKQ, DHX15, DHX16, DHX33, DHX58, DIAPH1, DIP2C, DIRAS1, DISC1, DLG4, DLGAP2, DNAAF4, DNAAF5, DNAH17, DNAH2, DNAJA3, DNAJB6, DNAJC18, DNAJC2, DNAJC7, DNASE1, DNASE1L2, DND1, DNM1, DOC2B, DOHH, DOK3, DOK7, DOLK, DOLPP1, DOT1L, DPAGT1, DPH1, DPM2, DPP9, DRC11, DRC12, DRD4, DSCAML1, DTNB, DUS1L, DUS3L, DUSP12, DUSP8, DVL2, DXO, DYNC2I1, DYNC2I2, E2F7, E4F1, EBI3, ECI1, EEF1D, EEF2, EEF2KMT, EEIG1, EGFL8, EGLN1, EHF, EHMT2, EIF1, EIF2AK1, EIF2B4, EIF3B, EIF4A1, EIF4A3, EIF4EBP3, EIF5, EIF5A, ELMO1, ELOB, ELP5, EMC1, EMC10, EME2, EMG1, EMILIN1, ENDOG, ENDOV, ENG, ENGASE, ENO2, ENO3, EPDR1, EPHB4, EPS8L2, ERBB2, ERC1, ERFE, ERH, ERICH1, ESPNL, ESYT2, ETFB, ETS1, EXD2, EXOC8, EXOSC4, EZH1, F11R, F12, FAAP100, FAF2, FAHD1, FAM153A, FAM185A, FAM193A, FAM193B, FAM20C, FAM229B, FAM234A, FAM53A, FAM89A, FAM90A1, FASN, FBXL13, FBXL14, FBXL16, FBXL18, FBXL20, FBXL22, FBXL6, FBXO15, FBXO24, FBXO25, FBXO3, FBXO39, FCER1G, FCGR2A, FCGR2B, FCGR3A, FCGR3B, FCHSD1, FCRLA, FCRLB, FEM1A, FGF11, FGFR3, FGFR4, FGFRL1, FIG4, FIS1, FKBP10, FKBP4, FKBPL, FLI1, FLOT1, FLYWCH1, FLYWCH2, FMO5, FN3K, FN3KRP, FNBP1, FOSL2, FOXH1, FOXJ2, FOXK1, FOXK2, FOXM1, FOXO3, FPGS, FPR1, FPR2, FPR3, FSAF1, FSCN1, FSCN2, FSD1, FUZ, FXR2, FXYD2, FXYD6, FYN, FZR1, GAA, GABARAP, GABBR1, GADD45B, GAK, GALNT2, GAPDH, GAREM2, GARNL3, GATD1, GCOM1, GCSAML, GEMIN4, GET4, GFER, GFUS, GHDC, GIGYF1, GIPC3, GLE1, GLI4, GLIPR1, GLIPR1L2, GLIS2, GLOD4, GLYR1, GNA11, GNA12, GNA15, GNB2, GNB3, GNG7, GNL1, GNPAT, GNPDA1, GNPTG, GOLGA2, GP1BA, GPAA1, GPANK1, GPER1, GPHRA, GPHRB, GPN1, GPR107, GPR132, GPR141, GPR146, GPR162, GPRIN1, GPS1, GPS2, GPSM3, GPT, GRINA, GRK4, GRK6, GSDMA, GSDMB, GSDMD, GTF2H4, GTF3C2, GTF3C6, GTPBP4, GUCY2D, H1-2, H1-3, H1-4, H1-5, H2AC11, H2AC13, H2AC25, H2AC6, H2AC7, H2AX, H2BC11, H2BC12, H2BC15, H2BC26, H2BC4, H2BC5, H3C4, H4C11, H4C3, H4C8, HADHA, HADHB, HAGH, HAGHL, HAP1, HARS1, HARS2, HAUS3, HBA1, HBA2, HBEGF, HBM, HBQ1, HBZ, HCFC1R1, HDAC10, HDAC3, HDAC4, HDGFL2, HERC1, HES6, HEXD, HFE, HGH1, HGS, HIC1, HIGD2A, HINFP, HK3, HLA-A, HLA-B, HLA-C, HLA-DMA, HLA-DMB, HLA-DOA, HLA-DOB, HLA-DPA1, HLA-DPB1, HLA-DQA1, HLA-DQA2, HLA-DQB1, HLA-DQB2, HLA-DRA, HLA-DRB1, HLA-DRB5, HLA-E, HLA-F, HLA-G, HMBS, HMG20B, HMGA1, HMGN4, HMOX2, HNRNPAB, HP1BP3, HRAS, HRH2, HRH4, HSD11B1L, HSD17B7, HSD17B8, HSF1, HSPA1A, HSPA1B, HSPA1L, HSPA6, HTR6, HTT, HYOU1, ICE2, IDI1, IDUA, IER3, IER5L, IFFO1, IFFO2, IFI35, IFITM1, IFITM2, IFITM3, IFT140, IFT172, IFT22, IFT38, IFT46, IFT54, IFTAP, IGF1R, IGF2, IGFALS, IGFBP4, IGIP, IK, IKZF3, IL10RA, IL1RAP, IL32, IL40, IL4I1, ILKAP, ILRUN, IMPACT, INCA1, INF2, ING4, INPP5K, INTS1, IQCE, IQSEC3, IRF3, IRF7, ITFG2, ITGA10, ITLN1, ITPR3, JAG2, JAML, JMJD8, JOSD2, JPT2, JRK, JSRP1, JUP, KAT2A, KBTBD11, KCNAB3, KCNC3, KCNH4, KCTD1, KCTD11, KCTD5, KDM4B, KDM5A, KDM6B, KHK, KIAA0753, KIAA1191, KIAA1549L, KIF17, KIF1C, KIF26A, KIF3C, KIFC1, KIFC2, KIRREL3, KLC1, KLHDC7A, KLHDC7B, KLHDC9, KLHL11, KLHL2, KLHL30, KLK1, KLK14, KLK2, KLRB1, KLRG1, KMT2A, KRABD2, KREMEN2, KRR1, KRT10, KRT23, KRTAP5-2, KRTCAP3, KYAT1, LACTB, LAG3, LARP4B, LASP1, LASP1NB, LCN2, LDLRAD3, LEMD2, LETM1, LFNG, LGALS3BP, LIAT1, LIM2, LINGO3, LMAN2, LMF1, LMF2, LMNB2, LMNTD2, LMO2, LMTK1, LOC122539214, LONP1, LPAR5, LPCAT3, LPP, LRCH4, LRG1, LRPAP1, LRRC14, LRRC17, LRRC23, LRRC24, LRRC28, LRRC45, LRRC56, LRRC8A, LRRFIP1, LRSAM1, LRWD1, LSM2, LSM7, LSP1, LST1, LTA, LTB, LTBR, LUC7L, LY6E, LY6G5B, LY6G5C, LY6G6D, LY6G6F, LY6G6F-LY6G6D, LY6H, LY9, LYNX1, LYPD2, M6PR, MAD1L1, MAEA, MAF1, MAFA, MAFG, MAFK, MAP2K2, MAP3K9, MAPK11, MAPK12, MAPK8IP2, MAPK8IP3, MAPRE3, MARCHF1, MARK3, MATCAP2, MATK, MATR3, MBP, MCRIP1, MCRIP2, MDC1, MED1, MED11, MED24, MED25, MED31, MED6, MEF2A, MEFV, MEPCE, METRN, METRNL, METTL24, METTL26, MFAP5, MFSD12, MGRN1, MICA, MICAL1, MICALL2, MICB, MICOS10, MICOS13, MICU3, MIEN1, MIGA2, MINK1, MIPEP, MIS12, MLC1, MLF2, MLPH, MLST8, MLX, MMP25, MNS1, MOB2, MOSPD3, MOV10L1, MPDU1, MPG, MPIG6B, MPLKIP, MPND, MPV17, MPZ, MPZL2, MPZL3, MRM2, MRM3, MROH1, MROH6, MRPL12, MRPL23, MRPL28, MRPL33, MRPL51, MRPL54, MRPS18B, MRPS34, MRTO4, MSANTD1, MSH5, MSL1, MSLN, MSMO1, MSR1, MSRB1, MTA1, MTMR6, MTUS1, MUL1, MVB12B, MXD3, MXD4, MYBPC2, MYDGF, MYH10, MYL5, MYO1C, MYOM2, MYZAP, MZB1, N4BP3, NAA38, NAA60, NAF1, NAGLU, NAGPA, NAIF1, NAP1L1, NAPEPLD, NAPRT, NAPSA, NARF, NAT1, NAT10, NAV3, NBR1, NCAPD2, NCAPG2, NCAPH2, NCLN, NCR3, NDEL1, NDFIP1, NDUFA11, NDUFA2, NDUFAF8, NDUFB10, NDUFS2, NECAP1, NEDD4, NELFA, NELFE, NEU1, NEURL4, NFIC, NFKBIL1, NFRKB, NHERF2, NHERF4, NHLRC4, NHP2, NIBAN2, NICOL1, NINJ2, NIT1, NKAPL, NKG7, NKIRAS2, NLGN2, NLRC3, NLRP1, NLRP3, NLRP6, NLRX1, NME3, NME4, NME8, NMRAL1, NOM1, NOP14, NOP16, NOP2, NOS1AP, NOTCH4, NPB, NPLOC4, NPRL3, NPTX1, NPW, NR1D1, NR1H2, NRBP1, NRBP2, NRM, NSD1, NSD2, NT5C3B, NTHL1, NTMT1, NUBP2, NUDT1, NUDT14, NUDT16L1, NUDT17, NUDT3, NUDT4B, NUF2, NUP133, NUP188, NUP58, NUP62, NUP88, NXN, NYAP1, OAZ1, OBSCN, OCM, ODAD4, ODF2, OGFOD3, OLFML2B, OPLAH, OR2B6, OR2C1, OR2C3, OR2I1, OR2L13, OR2L2, OR2T33, OR2T8, OR2W3, ORAI2, ORC5, ORMDL3, OSBPL1A, OSBPL8, OST4, OTOF, OTUD3, OVCA2, OXLD1, P3H2, P3H3, P3H4, P4HB, PACRG, PACS2, PACSIN1, PADI2, PADI4, PAFAH1B2, PAIP2, PAM16, PANX2, PAQR4, PARP10, PARP11, PARP4, PBX2, PCDH1, PCDH12, PCDHB2, PCDHB9, PCDHGA1, PCDHGA10, PCDHGA11, PCDHGA12, PCDHGA2, PCDHGA5, PCDHGA6, PCDHGA7, PCDHGB2, PCDHGB3, PCDHGB4, PCDHGB6, PCDHGB7, PCDHGC3, PCDHGC4, PCGF3, PCM1, PCNX1, PCOLCE, PCSK7, PCYT2, PDE4DIP, PDE6B, PDE6G, PDGFA, PDHX, PDLIM7, PDPK1, PDZK1, PEAK3, PELP1, PER1, PER2, PEX11B, PEX5, PFAS, PFDN1, PFDN2, PFDN6, PFN1, PGAP3, PGAP6, PGBD1, PGBD2, PGBD5, PGGHG, PGP, PGS1, PHB2, PHC1, PHF1, PHF23, PHLDA1, PHLDB1, PHRF1, PHYHD1, PHYKPL, PI4K2B, PIANP, PIAS3, PIAS4, PIDD1, PIERCE2, PIGB, PIGBOS1, PIGG, PIGQ, PILRA, PILRB, PIM3, PIMREG, PINK1, PIP5K1C, PIP5KL1, PITPNA, PITPNM3, PKD1, PKMYT1, PKN3, PLA2G2D, PLB1, PLD2, PLD4, PLEC, PLEKHD1, PLEKHH3, PLEKHJ1, PLIN3, PLIN4, PLIN5, PLOD3, PLSCR3, PLXDC1, PLXNB2, PMPCB, PMS2, PNKP, PNPLA2, POLD1, POLN, POLR1H, POLR2A, POLR2J, POLR2J2, POLR2L, POLR2M, POLR3C, POLR3GL, POLR3K, POP7, POU5F1, PPARGC1A, PPIB, PPIL6, PPM1G, PPOX, PPP1CB, PPP1R10, PPP1R11, PPP1R13B, PPP1R16A, PPP1R18, PPP1R1B, PPP1R35, PPP2R1A, PPP6R2, PPT2, PRDM10, PREB, PRELID1, PRKAB2, PRKAR1B, PRKN, PRKRIP1, PRMT1, PROB1, PRPF8, PRR22, PRR3, PRR5L, PRR7, PRRC2A, PRRT1, PRSS16, PRSS21, PRSS27, PRSS33, PRSS41, PRTG, PSD2, PSD3, PSMA8, PSMB6, PSMB8, PSMB9, PSMC2, PSMC3IP, PSMD13, PSMD3, PSME3, PSMG3, PTDSS2, PTGES, PTGES2, PTGES3L, PTGES3L-AARSD1, PTGR3, PTMS, PTOV1, PTPA, PTPN6, PTPRN2, PTPRS, PTRH1, PTX4, PUF60, PURA, PYCR1, PYCR3, QKI, QTGAL, RAB10, RAB11FIP3, RAB17, RAB24, RAB27A, RAB40B, RAB40C, RAB4A, RAB5C, RAB8B, RABEP1, RABL2B, RAC3, RAD51B, RAD52, RAG1, RALA, RALGPS1, RAMP1, RANBP3, RANGRF, RAPGEFL1, RARA, RASA4, RASA4B, RASSF7, RBAK, RBAK-RBAKDN, RBFOX3, RBKS, RBM44, RBPJ, RCC2, RCOR1, RECQL4, RELL2, RELN, RETREG3, REV3L, RFLNB, RFNG, RFX2, RFX7, RGL2, RGS12, RGS14, RGS5, RHBDL1, RHNO1, RHOT2, RHOU, RHPN1, RIC8A, RILP, RIMKLB, RING1, RMND5B, RNASEK, RND2, RNF14, RNF167, RNF17, RNF187, RNF212, RNF213, RNF214, RNF216, RNF227, RNF4, RNF44, RNF5, RNH1, RNPS1, ROGDI, RORA, RPA1, RPAIN, RPF2, RPH3AL, RPL12, RPL19, RPL23, RPL26, RPL27, RPL36, RPL3L, RPL8, RPLP2, RPP21, RPS10, RPS10-NUDT3, RPS18, RPS2, RPS25, RPS27L, RPTOR, RPUSD1, RRAS, RSL24D1, RSPH10B, RTN4RL1, RUNDC1, RXRB, S1PR4, SACK1H, SACS, SAFB, SAFB2, SAP25, SAPCD1, SAT2, SBF1, SCAF1, SCAND3, SCARF1, SCCPDH, SCGB1C1, SCIMP, SCLY, SCN2B, SCN4B, SCNN1A, SCRIB, SDHB, SDHC, SDK1, SEC14L5, SECTM1, SEL1L3, SELENOI, SELENOO, SEMA6B, SENP3, SEPSECS, SERPINE1, SERPINF1, SERPINF2, SESN1, SET, SF3A2, SFXN1, SGSH, SGTA, SH2B2, SH2D1B, SH2D3C, SH2D4A, SH3BP2, SH3BP5L, SH3GL1, SH3GLB2, SHANK1, SHANK3, SHARPIN, SHD, SIDT2, SIGIRR, SIGLEC10, SIGLEC11, SIGLEC12, SIGLEC14, SIGLEC5, SIGLEC6, SIGLEC7, SIGLEC8, SIGLEC9, SIK3, SIL1, SIMC1, SIPA1L1, SIRT3, SIRT6, SIRT7, SIVA1, SKIC2, SLAMF1, SLAMF6, SLAMF7, SLBP, SLC12A9, SLC16A10, SLC16A11, SLC16A13, SLC16A3, SLC17A3, SLC1A2, SLC22A16, SLC23A1, SLC25A10, SLC25A11, SLC25A22, SLC25A25, SLC25A35, SLC26A1, SLC26A11, SLC26A5, SLC27A4, SLC29A4, SLC2A14, SLC2A3, SLC2A4, SLC2A8, SLC33A2, SLC34A1, SLC34A2, SLC35A4, SLC35F6, SLC37A4, SLC38A10, SLC39A3, SLC39A4, SLC39A7, SLC39A9, SLC43A2, SLC49A3, SLC4A1AP, SLC52A2, SLC5A6, SLC60A2, SLC66A1, SLC6A12, SLC6A13, SLC75A1, SLC8A3, SLITRK5, SLX4, SMARCE1, SMG6, SMIM20, SMIM24, SMIM29, SMIM35, SMPD2, SMYD4, SNRNP25, SNRPC, SNX1, SNX17, SNX22, SNX8, SOCS3, SOX15, SOX8, SPACA6, SPACDR, SPAG7, SPATA13, SPATA24, SPATC1, SPDYA, SPDYE2B, SPIB, SPON2, SPOUT1, SPPL2B, SPRTN, SPSB2, SPSB3, SPTAN1, SRA1, SRRM2, SRRT, SRSF5, SS18, ST14, ST6GALNAC4, ST6GALNAC6, STAP2, STARD3, STARD3NL, STAT3, STAT5A, STAT5B, STIM2, STING1, STUB1, STXBP1, SUGCT, SUN1, SUPT7L, SUSD6, SWI5, SYNGAP1, SYNGR2, SYNGR3, SYNJ2BP, SYNJ2BP-COX16, SYNM, SYT1, SYT3, TACC3, TAF11, TAF4B, TAF5L, TAF7, TAGLN, TALDO1, TAP1, TAP2, TAPBP, TAPBPL, TBC1D13, TBC1D16, TBC1D17, TBC1D19, TBC1D24, TBCD, TBL3, TBXA2R, TCAP, TCF12, TCF19, TDRD9, TDRP, TECPR2, TEDC1, TEDC2, TEKTIP1, TELO2, TEPSIN, TEX22, TEX9, TFAP4, TFR2, THEM6, THOC3, THOC6, THOP1, THRA, TICAM1, TIGD5, TIGD7, TIMM13, TIMM21, TIMM22, TIMP2, TINCR, TIPE1, TJP3, TK1, TLCD2, TLCD3A, TLE2, TLE5, TLE6, TLN2, TMA16, TMC6, TMC8, TMCO4, TMCO6, TMED9, TMEM102, TMEM106A, TMEM107, TMEM121, TMEM129, TMEM175, TMEM184A, TMEM192, TMEM204, TMEM214, TMEM25, TMEM256, TMEM45B, TMEM80, TMEM88, TMIGD2, TMPRSS13, TMPRSS4, TMPRSS9, TNF, TNFAIP2, TNFRSF12A, TNFRSF19, TNFRSF1A, TNFSF12, TNFSF12-TNFSF13, TNFSF13, TNIP2, TNK1, TNNI2, TNNT3, TNRC18, TNRC6C, TNS4, TNXB, TOGARAM2, TOLLIP, TOMM40L, TONSL, TOP1MT, TOP2A, TOR1A, TOR1B, TOR2A, TP53, TP63, TPI1, TPM1, TPRG1, TPSAB1, TPSB2, TRABD, TRAF3, TRAF3IP2, TRAF6, TRAF7, TRAP1, TRAPPC1, TRAPPC4, TRARG1, TRIM10, TRIM11, TRIM17, TRIM26, TRIM27, TRIM38, TRIM39, TRIM39-RPP21, TRIM40, TRIM44, TRIM56, TRIM58, TRIM61, TRIP6, TRMT61A, TRMT61B, TRUB2, TSC2, TSC22D4, TSHZ1, TSKS, TSNAX, TSPAN17, TSPAN4, TSPAN9, TSR3, TSTD1, TTC13, TTC16, TTC23, TTC39C, TTC9, TTYH3, TUBB, TUBE1, TUBG1, TUBG2, TUBGCP6, TULP3, TWIST2, TXNDC17, TYMP, UAP1, UBALD1, UBE2D2, UBE2F, UBE2I, UBE3C, UBE4A, UBN1, UBR4, UBXN10, UBXN6, UCN, UFC1, UFSP1, UHMK1, UIMC1, UNKL, UPK3BL1, UQCC2, UQCC4, URB2, URM1, USF1, USP20, USP21, USP3, USP36, USP42, USP5, USP6, UTS2B, UTS2R, UVSSA, VAMP1, VAMP2, VANGL2, VARS1, VARS2, VAT1, VGF, VIPR2, VMAC, VMO1, VPS11, VPS13C, VPS25, VPS28, VPS37A, VPS41, VPS52, VPS53, VRK3, VSIG10L, VWA7, VWF, WASF1, WDR24, WDR37, WDR43, WDR45B, WDR46, WDR55, WDR81, WDR90, WDR97, WFIKKN1, WHR1, WIPF2, WIPI2, WNK1, WNT5B, WRAP53, XAF1, XRCC3, YAE1, YJU2, YWHAE, ZBED4, ZBTB12, ZBTB22, ZBTB24, ZBTB34, ZBTB4, ZBTB42, ZBTB43, ZBTB44, ZBTB7A, ZBTB9, ZC3H3, ZCCHC4, ZCWPW1, ZDHHC12, ZDHHC17, ZDHHC2, ZER1, ZFAND2A, ZFP2, ZFP3, ZFP36L1, ZFP41, ZFP57, ZFR2, ZFTRAF1, ZFYVE21, ZFYVE28, ZG16B, ZKSCAN3, ZKSCAN4, ZKSCAN8, ZMAT2, ZMYND11, ZMYND15, ZNF124, ZNF141, ZNF16, ZNF160, ZNF165, ZNF174, ZNF175, ZNF184, ZNF200, ZNF205, ZNF213, ZNF232, ZNF236, ZNF250, ZNF251, ZNF263, ZNF28, ZNF280D, ZNF311, ZNF320, ZNF322, ZNF331, ZNF34, ZNF346, ZNF347, ZNF350, ZNF354A, ZNF354B, ZNF354C, ZNF384, ZNF385C, ZNF391, ZNF407, ZNF415, ZNF432, ZNF468, ZNF473, ZNF480, ZNF496, ZNF500, ZNF512, ZNF513, ZNF516, ZNF517, ZNF521, ZNF525, ZNF528, ZNF534, ZNF554, ZNF555, ZNF556, ZNF57, ZNF577, ZNF578, ZNF594, ZNF596, ZNF597, ZNF598, ZNF600, ZNF610, ZNF611, ZNF613, ZNF614, ZNF615, ZNF616, ZNF623, ZNF649, ZNF665, ZNF669, ZNF672, ZNF677, ZNF692, ZNF695, ZNF696, ZNF7, ZNF701, ZNF705A, ZNF707, ZNF718, ZNF721, ZNF75A, ZNF761, ZNF765, ZNF766, ZNF77, ZNF79, ZNF808, ZNF813, ZNF816, ZNF816-ZNF321P, ZNF83, ZNF836, ZNF839, ZNF841, ZNF845, ZNF879, ZNF880, ZNF888, ZNHIT1, ZPBP2, ZPR1, ZSCAN12, ZSCAN16, ZSCAN23, ZSCAN26, ZSCAN31, ZSCAN32, ZSCAN9
Column: mmc3.xlsx-Supplementary_Table_3b-Supplementary_Table_S3b_all_pairs_Covariate-adjusted_cis-eQTM_all_tested_DMR_gene_pairs_incident_CKD_cohort_n_56

Genes (6): CREB3L3, HLA-DRB5, SIGLEC14, SLC39A4, TAGLN, ZFP57
Column: mmc3.xlsx-Supplementary_Table_3d-Unnamed_1

Genes (6): AKR7A3, DDX43, HLA-DRB5, SLC39A4, SPATC1L, ZFP57
Column: mmc3.xlsx-Supplementary_Table_5d-Unnamed_1

Paper: PMC13788660
